Paper: PMC12433775
Source: Rummagene, which extracts columns of genes from supplementary tables. Genes are given as human symbols even where the study used another organism, and not in the table's order.

Column: main.nxml-Table_1-Sr_no
Genes (5): SDCBP, DENND2B, CD82, MMP11, CRYBG1
